Source: Rummagene, which extracts columns of genes from supplementary tables. Genes are given as human symbols even where the study used another organism, and not in the table's order.

Genes (1141): AARS1 ABCB7 ABCE1 ABCF1 ABT1 ACTL6A ACTR10 ACTR2 ADSL ADSS2 AFG2A AFG2B AFG3L2 AHCTF1 AHCY AIFM1 AKIRIN2 ALDOC ALG1 ALG11 ALG14 ALG2 ALYREF ANAPC1 ANAPC10 ANAPC11 ANAPC2 ANAPC4 ANAPC5 ANKLE2 AP2S1 AQR ARCN1 ARIH1 ARL2 ARMC7 ATAD1 ATP1A1 ATP1B3 ATP5F1A ATP5F1B ATP5F1D ATP5MG ATP5PB ATP6AP2 ATP6V0C ATP6V0D1 ATP6V0E1 ATP6V1A ATP6V1B2 ATP6V1D ATP6V1E1 ATP6V1G1 ATP6V1H ATR ATXN10 AURKB BANF1 BCAS2 BCCIP BCL2L2-PABPN1 BCS1L BIRC5 BMS1 BOP1 BRAF BRD4 BRF1 BRF2 BRIX1 BTAF1 BUB1 BUB3 BUD23 BYSL C18orf21 CACTIN CAD CAPZB CARS1 CCDC59 CCNA2 CCNH CCNK CCT2 CCT3 CCT4 CCT5 CCT6A CCT7 CCT8 CDC123 CDC16 CDC20 CDC23 CDC26 CDC27 CDC37 CDC42 CDC45 CDC5L CDC6 CDC7 CDC73 CDK1 CDK7 CDK9 CDT1 CEBPZ CENPA CENPI CENPK CENPL CENPM CENPN CENPW CFAP20 CFAP298 CHAF1A CHAF1B CHCHD4 CHEK1 CHERP CHMP2A CHMP6 CHORDC1 CIAO1 CIAO2B CIAO3 CINP CKAP5 CLNS1A CLP1 CLSPN CMPK1 CNOT3 COASY COPA COPB1 COPB2 COPE COPS2 COPS5 COPS6 COPZ1 COX17 COX5A COX6B1 COX6C COX7B COXFA4 CPSF1 CPSF2 CPSF3 CRCP CREBBP CRNKL1 CSE1L CSTF3 CTCF CTDP1 CTPS1 CTR9 CUL3 CWC22 CYCS DAD1 DARS1 DBR1 DCTN3 DCTN5 DCTN6 DDB1 DDOST DDX10 DDX18 DDX20 DDX21 DDX24 DDX27 DDX39B DDX3X DDX41 DDX46 DDX47 DDX49 DDX52 DDX54 DDX56 DDX59 DEFB129 DENR DHDDS DHFR DHFR2 DHODH DHPS DHX15 DHX16 DHX36 DHX37 DHX38 DHX8 DHX9 DIMT1 DKC1 DLD DLST DMAP1 DNAAF10 DNAJA3 DNAJC11 DNAJC19 DNM2 DNMT1 DOHH DPY30 DSN1 DTL DTYMK DUT DYNC1H1 DYNC1I2 DYNLRB1 EAF1 EAPP ECD EEF1A1 EEF1G EEF2 EEF2KMT EFTUD2 EGR2 EIF1AD EIF1AX EIF2B2 EIF2B3 EIF2B4 EIF2B5 EIF2S1 EIF2S2 EIF2S3 EIF3A EIF3B EIF3C EIF3CL EIF3D EIF3F EIF3G EIF3I EIF3J EIF3M EIF4A1 EIF4A3 EIF4E EIF4G1 EIF4G2 EIF5 EIF5A EIF5AL1 EIF5B EIF6 ELAC2 ELL ELOB ELOC ENY2 EPRS1 ERCC2 ERCC3 ERH ESPL1 ESS2 ETF1 EXOSC2 EXOSC3 EXOSC4 EXOSC5 EXOSC6 EXOSC7 EXOSC8 EXOSC9 FAM32A FAM50A FAM86B1 FARSA FARSB FAU FBXO5 FCF1 FDX2 FDXR FH FIP1L1 FKBPL FNTA FNTB FPGS FSAF1 GBF1 GEMIN2 GEMIN4 GEMIN5 GEMIN6 GEMIN7 GFPT1 GGPS1 GINS1 GINS2 GINS4 GMPPB GMPS GNB1L GNL3 GNL3L GOLGA6A GOSR2 GPKOW GPN1 GPN2 GPS1 GRPEL1 GRWD1 GSPT1 GTF2A1 GTF2A2 GTF2B GTF2E1 GTF2E2 GTF2F1 GTF2H1 GTF3A GTF3C2 GTF3C3 GTPBP4 GUK1 H2AC14 H2AC17 H2BC11 H2BC13 H2BC3 H2BC5 H2BC9 H3-4 H3C13 HARS1 HAUS1 HAUS2 HAUS3 HAUS4 HAUS5 HAUS6 HAUS7 HAUS8 HCFC1 HDAC3 HEATR1 HINFP HJURP HMGCR HMGCS1 HNRNPC HNRNPK HNRNPL HNRNPU HSPA9 HTATSF1 IARS1 IARS2 ICE2 IDH3A IFITM3 IGBP1 IMP4 INCENP INTS1 INTS11 INTS2 INTS4 INTS5 INTS7 INTS8 INTS9 IPO13 IPO7 IPO9 ISCU ISG20L2 KANSL2 KARS1 KAT8 KIF11 KIF18A KIF23 KIN KNL1 KPNB1 KRR1 KRTAP5-10 KRTAP5-11 KRTAP5-8 KRTAP9-4 LAGE3 LARS1 LAS1L LCE1A LCE1E LCE1F LETM1 LIAS LONP1 LSG1 LSM10 LSM11 LSM2 LSM3 LSM4 LSM5 LSM6 LSM7 LTO1 LTV1 LUC7L3 LYRM4 MAD2L1 MAGOH MAK16 MASTL MAT2A MATR3 MAX MBTPS1 MBTPS2 MCM2 MCM3 MCM3AP MCM4 MCM5 MCM6 MCM7 MCMBP MCPH1 MCRS1 MCTS1 MDN1 MED10 MED11 MED12 MED14 MED20 MED21 MED22 MED28 MED30 MED31 MED4 MED6 MEPCE METAP1 METAP2 METTL14 METTL16 MFAP1 MFN2 MMS22L MPHOSPH10 MRE11 MRPL10 MRPL34 MRPL35 MRPL41 MRPL47 MRPL49 MRPS10 MRPS21 MRPS25 MRPS33 MRTO4 MTBP MTCH2 MTHFD1 MTOR MTREX MTX2 MVK MYBBP1A MYC MYH9 NAA10 NAA20 NAA38 NAA50 NAE1 NAMPT NAPA NARS1 NAT10 NCAPG NCBP1 NCBP2 NDC80 NDE1 NDUFB5 NDUFB7 NDUFB9 NDUFS2 NEDD1 NEDD8 NGDN NHP2 NIFK NIP7 NLE1 NMD3 NOB1 NOC2L NOL10 NOL12 NOL6 NOL9 NOP10 NOP16 NOP53 NOP56 NOP58 NOP9 NOPCHAP1 NPAT NPIPA5 NPLOC4 NRBP1 NRDE2 NRF1 NSA2 NSF NSL1 NUBP1 NUBP2 NUCLEOLIN NUDT21 NUF2 NUP133 NUP155 NUP160 NUP205 NUP85 NUP93 NUP98 NUS1 NUTF2 NVL NXT1 OGDH OGT OIP5 ORC1 ORC4 ORC6 OSGEP PABPN1 PAF1 PAFAH1B1 PAK1IP1 PAM16 PCBP1 PCBP2 PCF11 PCID2 PCNA PCYT1A PDCD11 PDCD7 PDPK1 PDRG1 PELO PELP1 PES1 PFAS PFDN2 PFDN5 PFDN6 PFN1 PGAM4 PGD PGGT1B PHAX PHB1 PHB2 PHF5A PIK3C3 PIK3CA PIK3R4 PISD PKMYT1 PLK1 PLK4 PLRG1 PMF1 PMF1-BGLAP PMPCA PMVK PNISR PNN PNO1 PNPT1 POLA1 POLA2 POLD1 POLD2 POLE POLE2 POLR1A POLR1B POLR1C POLR1E POLR1F POLR1G POLR1H POLR2A POLR2B POLR2C POLR2D POLR2E POLR2F POLR2G POLR2H POLR2I POLR2K POLR2L POLR2M POLR3A POLR3B POLR3C POLR3F POLR3H POLR3K POLRMT POMP POP1 POP4 POP5 POP7 PPA1 PPAN PPCS PPIA PPIE PPIL2 PPIL4 PPP1CB PPP1R10 PPP1R11 PPP1R12A PPP1R8 PPP2CA PPP2R1A PPP4C PPWD1 PRAMEF6 PRC1 PREB PRELID1 PRELID3B PRIM1 PRMT1 PRMT5 PRPF19 PRPF31 PRPF38A PRPF38B PRPF39 PRPF4 PRPF40A PRPF6 PRPF8 PSMA1 PSMA2 PSMA3 PSMA4 PSMA5 PSMA6 PSMA7 PSMB1 PSMB2 PSMB3 PSMB4 PSMB5 PSMB6 PSMB7 PSMC1 PSMC3 PSMC4 PSMC6 PSMD1 PSMD11 PSMD12 PSMD13 PSMD14 PSMD2 PSMD3 PSMD4 PSMD6 PSMD7 PSMG3 PSMG4 PTBP1 PTMS PTPA PUF60 PWP1 PWP2 PYROXD1 QRSL1 RABGGTB RACGAP1 RACK1 RAD1 RAD17 RAD21 RAD51 RAD51C RAE1 RAMAC RAN RANGAP1 RAP1B RARS1 RBBP4 RBBP5 RBBP6 RBBP8 RBM14 RBM17 RBM19 RBM25 RBM8A RBMX RBMX2 RBX1 RCC1 RCL1 RFC2 RFC3 RFC4 RFC5 RFK RGPD6 RHEB RIMBP3B RINT1 RIOK1 RIOK2 RMP64 RNF20 RNGTT RNMT RNPC3 RPA1 RPA2 RPA3 RPAP1 RPAP3 RPE RPF1 RPF2 RPL10A RPL11 RPL12 RPL13 RPL13A RPL14 RPL15 RPL17 RPL18 RPL18A RPL19 RPL21 RPL22 RPL22L1 RPL23 RPL23A RPL26 RPL27 RPL27A RPL3 RPL30 RPL31 RPL32 RPL34 RPL35 RPL35A RPL36 RPL36A RPL37 RPL37A RPL38 RPL4 RPL5 RPL6 RPL7 RPL7A RPL7L1 RPL8 RPLP0 RPLP1 RPLP2 RPP14 RPP21 RPP30 RPP38 RPS10 RPS11 RPS12 RPS13 RPS14 RPS15 RPS15A RPS16 RPS18 RPS19 RPS2 RPS20 RPS21 RPS23 RPS24 RPS27A RPS28 RPS3 RPS4X RPS5 RPS6 RPS7 RPS8 RPS9 RPSA RRM1 RRM2 RRN3 RRP1 RRP15 RRP7A RRP9 RRS1 RSL1D1 RSL24D1 RTCB RUVBL1 RUVBL2 SACM1L SAE1 SAMM50 SAP30BP SARS2 SART1 SART3 SASS6 SBDS SCAP SCD SCFD1 SCO1 SDAD1 SDE2 SDHAF1 SDHB SDHC SDHD SEC13 SEC61A1 SEC61G SEH1L SENP6 SETD1A SF1 SF3A1 SF3A2 SF3A3 SF3B1 SF3B2 SF3B3 SF3B4 SF3B5 SF3B6 SFPQ SFTA2 SKIC8 SKP1 SLC25A3 SLC38A2 SLC39A7 SLC7A6OS SLU7 SMAGP SMARCB1 SMC1A SMC2 SMC3 SMC4 SMC5 SMC6 SMG5 SMG6 SMU1 SNAPC1 SNAPC2 SNAPC3 SNAPC4 SNAPC5 SNF8 SNRNP200 SNRNP25 SNRNP27 SNRNP35 SNRNP70 SNRPA1 SNRPB SNRPB2 SNRPD1 SNRPD2 SNRPD3 SNRPE SNRPF SNRPG SNU13 SNW1 SOD1 SOD2 SPC24 SPC25 SPCS2 SPCS3 SPDL1 SPOUT1 SPRTN SRBD1 SRCAP SRFBP1 SRP19 SRP54 SRP9 SRPRA SRRT SRSF1 SRSF11 SRSF2 SRSF3 SRSF7 SS18L2 SSB SSRP1 SSU72 SSX4 STX18 SUPT16H SUPT4H1 SUPT5H SUPT6H SUPV3L1 SYF2 SYMPK TAF1 TAF10 TAF12 TAF13 TAF1A TAF1B TAF1C TAF1D TAF6 TAF7 TAMM41 TANGO6 TARDBP TARS1 TBC1D3F TBCA TBCB TBCD TCEAL7 TCOF1 TCP1 TELO2 TERF1 TFIP11 TFRC THAP1 THAP5 THG1L THOC1 THOC2 THOC3 THOC5 THOC7 TICRR TIMELESS TIMM10 TIMM13 TIMM23 TIMM44 TIMM9 TIPIN TMA16 TNPO3 TOMM20 TOMM22 TOMM40 TOMM70 TONSL TOP1 TOP2A TOP3A TOPBP1 TP53RK TPI1 TPRKB TPTE2 TPX2 TRAPPC1 TRAPPC11 TRAPPC2 TRAPPC3 TRAPPC5 TRAPPC8 TRIAP1 TRMT112 TRMT5 TRNAU1AP TRNT1 TRPM7 TRRAP TSG101 TSLIG1 TSR1 TSR2 TTC1 TTC27 TTC4 TTC7A TTI1 TTK TUBA1B TUBA1C TUBG1 TUBGCP2 TUBGCP3 TUBGCP4 TUBGCP5 TUT1 TXN TXNL4A TXNL4B U2AF1 U2AF2 U2SURP UBA1 UBA2 UBA3 UBA52 UBB UBE2C UBE2D3 UBE2I UBE2L3 UBE2M UBL5 UBTF UFD1 UMPS UPF1 UPF2 UQCRC1 UQCRFS1 URB1 URB2 URI1 USP17L5 USP37 USP39 USP5 USP7 USPL1 UTP11 UTP14A UTP15 UTP18 UTP20 UTP23 UTP25 UTP4 UTP6 UXT VARS1 VCP VDAC1 VIRMA VMA22 VMP1 VPS25 VPS28 VPS37A WARS1 WDR1 WDR12 WDR18 WDR25 WDR3 WDR33 WDR36 WDR43 WDR5 WDR7 WDR70 WDR75 WDR77 WDR82 WEE1 WRN WTAP XAB2 XPO1 XRCC2 XRCC3 XRCC5 XRCC6 XRN2 YAE1 YARS1 YBX1 YJU2 YKT6 YRDC ZBTB35 ZCCHC9 ZFP36L1 ZNF207 ZNF335 ZNF85 ZNG1A ZNHIT2 ZPR1 ZWINT
Column: Table_4.xlsx-Fitness_genes_in_RKO-genes
Caption: three cell lines were set as fitness genes in COAD ( Figure 3G and **Supplementary Table 4**)  Fitness genes in COAD  Click here for additional data file

Genes (1140): AAMP AARS1 AATF ABCB7 ABCE1 ABCF1 ABT1 ACTG1 ACTL6A ACTR10 ACTR2 ACTR3C ACTR6 ADSL AFG2A AFG3L2 AHCTF1 AKIRIN2 ALDOA ALG14 ALG2 ALYREF ANAPC1 ANAPC10 ANAPC11 ANAPC2 ANAPC4 ANAPC5 ANKLE2 AP3S1 AQR ARCN1 ARFRP1 ARGLU1 ARIH1 ARL2 ARMC7 ARPP19 ASH2L ATP5MG ATP6AP2 ATP6V0C ATP6V0D1 ATP6V1A ATP6V1B2 ATP6V1E1 ATP6V1F ATP6V1G1 ATP6V1H ATR ATRIP ATXN10 AURKB BANF1 BCAS2 BCCIP BCL2L1 BCL2L2-PABPN1 BCLAF1 BIRC5 BMS1 BOP1 BORA BRD2 BRD4 BRF1 BRF2 BRIX1 BUB1 BUB1B BUB3 BUD23 BUD31 BYSL C3orf38 CACTIN CACYBP CAPZB CARS1 CCNA2 CCNC CCNH CCNK CCT2 CCT3 CCT4 CCT5 CCT6A CCT7 CCT8 CDC123 CDC16 CDC20 CDC23 CDC26 CDC27 CDC37 CDC42 CDC45 CDC5L CDC6 CDC7 CDC73 CDCA5 CDCA8 CDK1 CDK11A CDK4 CDK7 CDK9 CDT1 CENATAC CENPC CENPE CENPK CENPM CENPN CENPW CEP192 CEP55 CFAP298 CFL1 CHAF1A CHAF1B CHCHD4 CHEK1 CHERP CHMP2A CHMP3 CHMP6 CHORDC1 CIAO2B CIAO3 CIAPIN1 CIMAP3 CINP CIT CKAP5 CKS2 CLNS1A CLP1 CLSPN CLTC CMPK1 CNFN COPA COPB1 COPB2 COPE COPS2 COPS4 COPS5 COPS6 COPS8 COPZ1 COX7B CPSF1 CPSF2 CPSF3 CPSF6 CRCP CRCT1 CRNKL1 CSE1L CSNK1A1 CSNK2B CSTF3 CTAG1B CTCF CTDP1 CTNNB1 CTR9 CUL3 CWC22 CYP3A43 DAD1 DARS1 DBF4 DBR1 DCTN2 DCTN3 DCTN5 DCTN6 DDB1 DDOST DDX10 DDX18 DDX20 DDX21 DDX23 DDX24 DDX27 DDX39B DDX41 DDX46 DDX47 DDX49 DDX51 DDX52 DDX54 DDX56 DDX59 DEFB129 DENR DEXI DHDDS DHFR DHFR2 DHPS DHX15 DHX16 DHX36 DHX37 DHX38 DHX8 DHX9 DIMT1 DIS3 DKC1 DMAP1 DNAAF10 DNAJC17 DNAJC19 DNM2 DONSON DPAGT1 DPCD DTL DTYMK DUT DUXA DYNC1H1 DYNC1I2 DYNLRB1 ECD ECT2 EEF1A1 EEF1G EEF2 EEF2KMT EFTUD2 EGFR EGR2 EIF1 EIF1AX EIF1AY EIF2B2 EIF2B3 EIF2B4 EIF2B5 EIF2S1 EIF2S2 EIF2S3 EIF3A EIF3B EIF3C EIF3CL EIF3D EIF3E EIF3F EIF3I EIF3J EIF3M EIF4A1 EIF4A3 EIF4E EIF5 EIF5A EIF6 ELAC2 ELL ELOB ELOC EP300 EPRS1 ERCC3 ERH ERVW-1 ESF1 ESPL1 ESS2 EWSR1 EXOC3 EXOSC2 EXOSC3 EXOSC4 EXOSC5 EXOSC6 EXOSC7 EXOSC8 EXOSC9 FAM50A FAM86B1 FARSA FARSB FAU FBL FBXO5 FBXW11 FCF1 FDX2 FIP1L1 FNTA FNTB FSAF1 FTSJ3 GABPA GBF1 GEMIN5 GEMIN6 GEMIN7 GFER GGPS1 GGTLC2 GINS1 GINS2 GINS3 GINS4 GMNN GMPPB GMPS GNL2 GNL3 GOLGA6A GPKOW GPN1 GPN2 GPS1 GRPEL1 GSPT1 GTF2A2 GTF2B GTF2E1 GTF2E2 GTF2H1 GTF3A GTF3C2 GTPBP4 GUK1 H2AC14 H2AC15 H2AC16 H2AC17 H2AX H2BC11 H2BC13 H2BC15 H2BC3 H2BC5 H2BC9 H3-3B H3-4 H3C13 HARS1 HAUS1 HAUS2 HAUS3 HAUS4 HAUS5 HAUS6 HAUS7 HAUS8 HCFC1 HEATR1 HINFP HIRA HMGA1 HMGCS1 HMGN5 HNRNPC HNRNPK HNRNPL HSPA8 HSPE1 HTATSF1 HYLS1 HYOU1 HYPK ICE1 IFITM3 IFNL2 IGBP1 IK IL18 IL9R IMP3 IMP4 INCENP INO80 INTS1 INTS11 INTS2 INTS3 INTS4 INTS6 INTS7 INTS9 IPO13 ISCU ISG20L2 KANSL2 KANSL3 KARS1 KAT8 KIF11 KIF14 KIF23 KIN KNL1 KPNB1 KRR1 KRTAP12-4 KRTAP5-1 KRTAP5-10 KRTAP5-11 KRTAP5-6 KRTAP5-8 KRTAP9-4 LARS1 LAS1L LCE1E LCE5A LDHA LGALS9 LIMS3 LSG1 LSM11 LSM2 LSM3 LSM4 LSM5 LSM6 LSM7 LTO1 LTV1 LUC7L3 LYRM4 MAD2L1 MAGOH MAK16 MASTL MAT2A MAX MCM10 MCM2 MCM3 MCM3AP MCM4 MCM5 MCM6 MCM7 MCRS1 MDM2 MDN1 MED10 MED11 MED17 MED18 MED20 MED21 MED22 MED27 MED28 MED29 MED30 MED31 MED4 MED6 MED7 MED9 MEPCE METTL16 MFAP1 MIS12 MMS22L MPHOSPH10 MRPL34 MRPL41 MRTO4 MTBP MTREX MVK MYC MYH9 MZT1 NAA10 NAA15 NAA20 NAA38 NAA50 NAE1 NAMPT NAPA NAPG NARS1 NAT10 NCAPD2 NCAPG NCAPH NCBP1 NCBP2 NDC80 NDE1 NDUFB10 NDUFB9 NEDD1 NEDD8 NELFA NELFB NELFCD NFYC NGDN NHP2 NIFK NIP7 NKAP NMD3 NOB1 NOC2L NOC4L NOL10 NOL12 NOL6 NOL7 NOL9 NOP10 NOP14 NOP16 NOP53 NOP56 NOP58 NOPCHAP1 NPAT NPIPA5 NPLOC4 NPM1 NRBP1 NRDE2 NSA2 NSF NSL1 NSMCE3 NSMCE4A NUBP1 NUBP2 NUCLEOLIN NUDC NUDT21 NUDT4 NUF2 NUP133 NUP155 NUP160 NUP214 NUP85 NUP98 NUS1 NUTF2 NVL NXT1 OGDH OLA1 ORC1 ORC4 ORC5 ORC6 OTOP1 PABPC1 PABPN1 PAF1 PAFAH1B1 PAK1IP1 PAM16 PCBP1 PCBP2 PCF11 PCID2 PCNA PDCD7 PDPK1 PDRG1 PDSS1 PES1 PFDN1 PFDN2 PFDN5 PFDN6 PGAM1 PGAM4 PGGT1B PGK1 PHAX PHB1 PHB2 PHF5A PIGC PISD PKMYT1 PLGLB2 PLK1 PLK4 PLRG1 PMF1 PMF1-BGLAP PMPCA PNO1 POLA1 POLA2 POLD1 POLD2 POLD3 POLE POLR1A POLR1B POLR1C POLR1E POLR1F POLR1G POLR1H POLR2A POLR2B POLR2C POLR2D POLR2E POLR2F POLR2G POLR2H POLR2I POLR2K POLR2L POLR3A POLR3B POLR3C POLR3E POLR3F POLR3K POMP POP1 POP4 POP5 POTEM PPAN PPIA PPIAL4G PPIE PPIL2 PPIL4 PPP1R10 PPP1R11 PPP1R12A PPP1R2 PPP1R7 PPP4C PPWD1 PRAMEF5 PRAMEF6 PRC1 PRDX3 PREB PRELID1 PRELID3B PRIM1 PRKRIP1 PRMT1 PRPF18 PRPF19 PRPF38A PRPF38B PRPF4 PRPF40A PRPF6 PRPF8 PRR13 PSMA1 PSMA2 PSMA3 PSMA4 PSMA5 PSMA6 PSMA7 PSMB1 PSMB2 PSMB3 PSMB4 PSMB5 PSMB6 PSMB7 PSMC1 PSMC3 PSMC4 PSMC5 PSMC6 PSMD1 PSMD12 PSMD13 PSMD14 PSMD2 PSMD3 PSMD4 PSMD6 PSMD7 PSMG3 PSMG4 PTMA PTMS PTPN11 PTPN23 PTTG1 PUF60 PWP1 PWP2 RABGGTB RAC1 RACGAP1 RACK1 RAD1 RAD21 RAD51 RAD51C RAE1 RAMAC RAN RANGAP1 RAP1B RARS1 RBBP4 RBBP5 RBBP6 RBBP8 RBM14 RBM17 RBM19 RBM25 RBM39 RBM8A RBMX RBMX2 RBMXL1 RBX1 RCC1 RCL1 RFC2 RFC3 RFC4 RFC5 RFK RFT1 RGPD6 RHEB RHOQ RIOK1 RIOK2 RMI2 RMP64 RNF103-CHMP3 RNF113A RNF20 RNGTT RNMT RNPC3 RNPS1 RPA1 RPA2 RPA3 RPAP1 RPAP2 RPAP3 RPF2 RPL10A RPL11 RPL12 RPL13 RPL13A RPL14 RPL15 RPL17 RPL18 RPL18A RPL19 RPL21 RPL22 RPL22L1 RPL23 RPL23A RPL26 RPL26L1 RPL27 RPL27A RPL28 RPL29 RPL3 RPL30 RPL31 RPL32 RPL34 RPL35 RPL35A RPL36 RPL36A RPL37 RPL37A RPL38 RPL5 RPL6 RPL7 RPL7A RPL7L1 RPL8 RPLP0 RPLP1 RPLP2 RPP14 RPP38 RPS10 RPS11 RPS12 RPS13 RPS14 RPS15 RPS15A RPS16 RPS18 RPS19 RPS2 RPS20 RPS21 RPS23 RPS24 RPS25 RPS27A RPS28 RPS29 RPS3 RPS4X RPS5 RPS6 RPS7 RPS8 RPS9 RPSA RRM1 RRM2 RRN3 RRP1 RRP12 RRP7A RRP9 RRS1 RSL1D1 RSL24D1 RTTN RUVBL2 S100A7A SACM1L SAE1 SAP18 SAP30BP SART3 SASS6 SBNO1 SCFD1 SCGB1C1 SDAD1 SDE2 SDHC SEC13 SEC61G SENP6 SF1 SF3A1 SF3A2 SF3A3 SF3B1 SF3B2 SF3B3 SF3B4 SF3B5 SF3B6 SFPQ SGO1 SHQ1 SIN3A SKA1 SKIC8 SKP1 SLBP SLC25A3 SLC39A7 SLC7A6OS SLU7 SMAGP SMARCE1 SMC1A SMC2 SMC4 SMC5 SMC6 SMR3B SMS SMU1 SNAP23 SNAPC1 SNAPC3 SNAPC4 SNF8 SNRNP200 SNRNP25 SNRNP27 SNRNP35 SNRNP70 SNRPA1 SNRPB SNRPD1 SNRPD2 SNRPD3 SNRPE SNRPF SNRPG SNU13 SNUPN SNW1 SOD1 SPC24 SPC25 SPCS2 SPCS3 SPDL1 SPDYE1 SPOUT1 SPRR2G SPRTN SRBD1 SRCAP SRFBP1 SRP19 SRP54 SRP68 SRP9 SRPRA SRRT SRSF1 SRSF2 SRSF3 SRSF7 SS18L2 SSB SSBP3 SSRP1 SSU72 SSX4 STEEP1 STIL STRAP STX18 SUGP1 SUPT16H SUPT4H1 SUPT5H SUPT6H SUZ12 SVBP SYF2 SYMPK TAF1 TAF10 TAF13 TAF1A TAF1B TAF1C TAF2 TAF6 TAF8 TANGO6 TARDBP TARS1 TAS2R46 TBC1D3F TBCA TBCB TBCD TBL3 TCEAL7 TCF7L2 TCP1 TERF1 TEX10 TFDP1 TFRC TGS1 THAP1 THAP5 THOC1 THOC2 THOC3 THOC5 THOC7 TICRR TIMELESS TIMM10 TIMM13 TIMM22 TIMM29 TIMM9 TINF2 TLK2 TMA16 TMA7 TMEM258 TNPO3 TOMM20 TOMM22 TOMM40 TONSL TOP1 TOP2A TOP3A TOPBP1 TPT1 TPTE2 TPX2 TRAIP TRAPPC1 TRAPPC11 TRAPPC2 TRAPPC3 TRAPPC5 TRAPPC8 TRIM37 TRIM49D1 TRMT112 TRNT1 TRRAP TSG101 TSLIG1 TSR1 TSR2 TTC1 TTC27 TTC7A TTI1 TTI2 TTK TUBA1B TUBA1C TUBB TUBG1 TUBGCP2 TUBGCP3 TUBGCP4 TUBGCP5 TUT1 TXN TXNL4A TXNL4B U2AF1 U2AF2 U2SURP UBA1 UBA2 UBA52 UBAP1 UBB UBE2I UBE2L3 UBE2M UBE2N UBL5 UBTF UFD1 UPF1 UPF2 UPK3BL1 URB1 URB2 URI1 USP10 USP36 USP39 USP5 USP7 USPL1 UTP11 UTP15 UTP18 UTP20 UTP25 UTP4 UTP6 UXT VARS1 VBP1 VCF2 VCP VCY VDAC1 VPS16 VPS25 VPS28 WARS1 WDR1 WDR12 WDR18 WDR25 WDR3 WDR33 WDR36 WDR43 WDR46 WDR5 WDR70 WDR75 WDR82 WEE1 WRN XAB2 XPO1 XRCC5 XRCC6 XRN2 YAE1 YARS1 YBX1 YEATS4 YJU2 YRDC YWHAE ZCCHC9 ZMAT5 ZNF141 ZNF285 ZNF335 ZNF559 ZNF705D ZNF730 ZNF91 ZNG1A ZNHIT2 ZNHIT6 ZPR1 ZWINT
Column: Table_4.xlsx-Fitness_genes_in_SW48-genes
Caption: three cell lines were set as fitness genes in COAD ( Figure 3G and **Supplementary Table 4**)  Fitness genes in COAD  Click here for additional data file

Genes (1138): AAMP AARS1 AATF ABCB7 ABCE1 ABCF1 ABT1 ACIN1 ACTG1 ACTL6A ACTR10 ADSL ADSS2 AFG2A AFG3L2 AHCTF1 AK6 AKIRIN2 ALDOA ALG11 ALYREF ANAPC1 ANAPC10 ANAPC11 ANAPC2 ANAPC4 ANAPC5 ANKLE2 AP2M1 AP2S1 AQR ARCN1 ARF4 ARL2 ARL4A ARMC7 ATP1A1 ATP5MG ATP6AP1 ATP6AP2 ATP6V0C ATP6V0D1 ATP6V1A ATP6V1B2 ATP6V1D ATP6V1E1 ATP6V1F ATP6V1G1 ATP6V1H ATR AURKA AURKB AZGP1 BANF1 BCAS2 BCL2L2-PABPN1 BDP1 BET1 BIRC5 BMS1 BNIP3 BOP1 BORA BRF1 BRF2 BRIX1 BTAF1 BTF3 BUB1 BUB1B BUB3 BUD13 BUD23 BUD31 BYSL C18orf21 CAB39 CACNG6 CACTIN CAPZB CARS1 CCDC107 CCDC12 CCDC86 CCNK CCT2 CCT3 CCT5 CCT6A CCT7 CCT8 CD3D CDAN1 CDC123 CDC16 CDC20 CDC23 CDC26 CDC27 CDC37 CDC45 CDC5L CDC6 CDC7 CDC73 CDK1 CDK11A CDK7 CDK9 CDT1 CEBPZ CELSR2 CENATAC CENPC CENPE CENPI CENPK CENPM CENPN CEP192 CFAP298 CHAF1A CHAF1B CHCHD3 CHEK1 CHERP CHKA CHMP2A CHMP6 CIAO2B CIAO3 CIAPIN1 CINP CKAP5 CKS2 CLP1 CLSPN CLTC CMPK1 CNOT1 CNOT3 COPA COPB1 COPB2 COPE COPG1 COPS2 COPS4 COPS5 COPS6 COPS8 COPZ1 COX17 COX19 COX20 CPSF2 CPSF3 CRCP CRNKL1 CSE1L CSNK1A1 CSNK2B CSTF3 CTCF CTDP1 CTNNB1 CTPS1 CTR9 CUL3 CWC22 DAP DARS1 DBF4 DBR1 DCTN3 DCTN6 DDB1 DDX10 DDX18 DDX20 DDX23 DDX24 DDX27 DDX39B DDX3X DDX41 DDX46 DDX47 DDX49 DDX51 DDX54 DDX55 DDX56 DDX59 DEFB129 DENR DHDDS DHFR DHFR2 DHX15 DHX16 DHX33 DHX36 DHX37 DHX38 DHX8 DHX9 DIMT1 DKC1 DNAAF10 DNAJC11 DNAJC17 DNAJC19 DNM2 DNTTIP2 DONSON DSN1 DTL DTYMK DUT DYNC1H1 DYNC1I2 EBNA1BP2 ECD EEF1A1 EEF1B2 EEF1G EEF2 EEF2KMT EFTUD2 EGR2 EHMT2 EIF1 EIF1AD EIF1AX EIF1AY EIF2B2 EIF2B3 EIF2B4 EIF2B5 EIF2S1 EIF2S2 EIF2S3 EIF3A EIF3B EIF3C EIF3CL EIF3D EIF3F EIF3I EIF3M EIF4A3 EIF4E EIF4G1 EIF4G2 EIF5 EIF5A EIF5AL1 EIF5B EIF6 ELL ELOC ELP4 ENY2 EPRS1 ERCC3 ERH ESF1 ESPL1 ESS2 ETF1 EWSR1 EXOC2 EXOC3 EXOSC2 EXOSC3 EXOSC4 EXOSC5 EXOSC6 EXOSC7 FAM133A FAM133B FAM32A FAM50A FAM86B1 FARSA FARSB FAU FBL FBXO5 FCF1 FDX2 FIP1L1 FKBP1A FNTA FNTB FSAF1 GABPA GBF1 GDPD2 GEMIN5 GEMIN7 GEMIN8 GGTLC2 GINS1 GINS2 GINS3 GINS4 GMNN GMPS GNL2 GNL3 GOSR2 GOT2 GPKOW GPN1 GPN2 GPS1 GRB2 GRPEL1 GSPT1 GTF2A1 GTF2A2 GTF2B GTF2E1 GTF2E2 GTF2F1 GTF2F2 GTF2H1 GTF2H2C GTF2I GTPBP4 GUK1 H2AC11 H2AC12 H2AC14 H2AC17 H2AC25 H2AC6 H2AC7 H2AJ H2BC11 H2BC13 H2BC15 H2BC18 H2BC26 H2BC3 H2BC5 H2BC9 H3-4 HAUS1 HAUS3 HAUS4 HAUS5 HAUS6 HAUS7 HAUS8 HCFC1 HEATR1 HIGD1A HIGD2A HINFP HMGA1 HMGCS1 HMGN5 HNRNPC HNRNPH1 HNRNPK HNRNPL HNRNPU HSPA5 HSPA8 HSPA9 HSPE1 HTATSF1 IARS1 ICE1 IER3IP1 IFITM3 IGBP1 IK ILF3 IMMT IMP3 IMP4 IMPDH2 INCENP INO80 INTS11 INTS2 INTS3 INTS4 INTS6 INTS7 INTS8 INTS9 IPO11 IPO13 IPO7 IQCB1 ISCU ISG20L2 ISY1 ISY1-RAB43 KANSL2 KANSL3 KARS1 KAT8 KIF11 KIF18A KIF23 KIN KNL1 KPNA4 KPNB1 KRTAP12-4 KRTAP4-11 KRTAP4-2 KRTAP5-10 KRTAP5-11 KRTAP5-6 KRTAP9-4 LAGE3 LARP6 LARS1 LAS1L LCE1A LCE1E LCE1F LCE5A LIN52 LONP1 LSG1 LSM11 LSM2 LSM3 LSM4 LSM5 LSM6 LSM7 LTO1 LTV1 LUC7L3 MAD2L1 MAGEA2 MAGOH MAK16 MAP1LC3B MASTL MAT2A MAX MBTPS1 MCM10 MCM2 MCM3 MCM3AP MCM4 MCM5 MCM6 MCM7 MCRS1 MDN1 MED10 MED11 MED12 MED17 MED20 MED21 MED22 MED27 MED28 MED29 MED30 MED31 MED4 MED6 MED7 MED9 MEPCE METAP1 METTL18 MFAP1 MFN2 MIMS1 MIOS MIS12 MMS22L MPHOSPH10 MRPL34 MRPS21 MRTO4 MT1B MTBP MTOR MTREX MTX2 MYBBP1A MYBL2 MYC MZT1 NAA38 NAA50 NACA NAMPT NAPA NAPG NARS1 NAT10 NCAPG NCBP1 NCBP2 NDC80 NDUFC2-KCTD14 NEDD1 NEDD8 NFYC NGDN NHP2 NIFK NIP7 NIPBL NKAP NLE1 NMD3 NOB1 NOC2L NOL10 NOL12 NOL6 NOL7 NOL8 NOL9 NOP10 NOP14 NOP16 NOP53 NOP58 NPAT NPIPA5 NPLOC4 NPM1 NRBP1 NRDE2 NRF1 NSA2 NSF NSL1 NSMCE3 NUBP1 NUCLEOLIN NUDT21 NUDT4 NUF2 NUP107 NUP133 NUP153 NUP155 NUP160 NUP205 NUP214 NUP85 NUP88 NUP93 NUP98 NUS1 NUTF2 NVL NXT1 OARD1 OLA1 OPA1 ORC1 ORC3 ORC6 OSGEP OTOP1 PABPC1 PABPN1 PAF1 PAFAH1B1 PAK1IP1 PAM16 PCBP1 PCF11 PCID2 PCNA PCYT1A PDCD7 PDE6H PDRG1 PDZD4 PELO PELP1 PES1 PFAS PFDN1 PFDN2 PFDN6 PGAM4 PGGT1B PHAX PHB1 PHB2 PHF5A PISD PKMYT1 PLAC9 PLGLB2 PLK1 PLK4 PLRG1 PMF1 PMF1-BGLAP PMPCA PMPCB PNISR PNN PNO1 POLA1 POLA2 POLD1 POLD2 POLD3 POLE POLE2 POLR1A POLR1B POLR1C POLR1F POLR2A POLR2B POLR2C POLR2D POLR2E POLR2F POLR2G POLR2H POLR2I POLR2K POLR2L POLR2M POLR3A POLR3B POLR3E POLR3F POLR3H POM121C POMP POP1 POP4 POP5 POTEI POTEJ POTEM PPAN PPIA PPIE PPIL2 PPP1CB PPP1R10 PPP1R11 PPP1R12A PPP1R15B PPP1R2 PPP1R7 PPP3CB PPWD1 PRAMEF6 PRC1 PREB PRELID1 PRELID3B PRIM1 PRKACA PRMT1 PRP4K PRPF18 PRPF19 PRPF31 PRPF38A PRPF38B PRPF4 PRPF40A PRPF6 PRPF8 PRR13 PSMA1 PSMA2 PSMA3 PSMA4 PSMA5 PSMA6 PSMA7 PSMB1 PSMB2 PSMB3 PSMB4 PSMB5 PSMB6 PSMB7 PSMC1 PSMC2 PSMC3 PSMC4 PSMC6 PSMD1 PSMD11 PSMD12 PSMD13 PSMD14 PSMD2 PSMD3 PSMD6 PSMD7 PSMD8 PSMG2 PSMG3 PSMG4 PTMA PTMS PTPN23 PTTG1 PUF60 PWP1 PWP2 PYROXD1 RAB6A RABL2A RACK1 RAD17 RAD21 RAD51 RAD51C RAE1 RALBP1 RAMAC RAN RANGAP1 RAP1B RARS1 RBBP5 RBBP6 RBBP8 RBM14 RBM17 RBM19 RBM25 RBM39 RBM48 RBM8A RBMX RBMX2 RBX1 RCL1 RFC1 RFC2 RFC3 RFC4 RFC5 RGPD2 RGPD6 RGS13 RHEB RHOQ RIOK1 RIOK2 RMP64 RNASEK RNF113A RNF20 RNGTT RNMT RNPC3 RNPS1 RPA1 RPA2 RPA3 RPAIN RPAP1 RPAP2 RPAP3 RPE RPF1 RPF2 RPL10 RPL10A RPL11 RPL12 RPL13 RPL13A RPL14 RPL15 RPL17 RPL18 RPL18A RPL19 RPL21 RPL22 RPL23 RPL23A RPL26 RPL27 RPL27A RPL3 RPL30 RPL31 RPL32 RPL34 RPL35 RPL35A RPL36 RPL36A RPL37 RPL37A RPL38 RPL4 RPL5 RPL6 RPL7 RPL7A RPL7L1 RPL8 RPLP0 RPLP1 RPLP2 RPP14 RPP30 RPP38 RPP40 RPS10 RPS11 RPS12 RPS13 RPS14 RPS15 RPS15A RPS16 RPS18 RPS19 RPS2 RPS20 RPS21 RPS23 RPS24 RPS25 RPS27A RPS28 RPS29 RPS3 RPS4X RPS5 RPS6 RPS7 RPS8 RPS9 RPSA RPTOR RRM1 RRM2 RRN3 RRP1 RRP15 RRP7A RRP9 RRS1 RSL1D1 RSL24D1 RTF1 RTF2 RTTN RUVBL1 RUVBL2 SACM1L SAMM50 SAP18 SAP30BP SART1 SART3 SASS6 SBDS SBNO1 SCAP SCD SCFD1 SCGB1C1 SDAD1 SDE2 SDHC SEC13 SEC61A1 SEC61G SEC63 SEH1L SENP6 SETD1A SF1 SF3A1 SF3A2 SF3A3 SF3B2 SF3B3 SF3B4 SF3B5 SF3B6 SFPQ SFTA2 SGO1 SHC1 SHLD1 SIN3A SKA1 SKP1 SLBP SLC20A1 SLC25A5 SLC35B1 SLC7A1 SLC7A6OS SLC9B1 SLU7 SMC1A SMC2 SMC4 SMG1 SMG5 SMU1 SNAP23 SNAPC1 SNAPC2 SNAPC3 SNAPC4 SNRNP200 SNRNP25 SNRNP27 SNRNP35 SNRNP48 SNRNP70 SNRPA1 SNRPB SNRPC SNRPD1 SNRPD2 SNRPD3 SNRPE SNRPF SNRPG SNU13 SNW1 SOD1 SPC24 SPC25 SPCS2 SPCS3 SPDL1 SPDYE1 SPOUT1 SPRTN SRBD1 SRCAP SRP19 SRP54 SRP68 SRP9 SRPRA SRRT SRSF1 SRSF2 SRSF3 SRSF7 SS18L2 SSB SSU72 SSX2 STIL STRAP STX18 SUPT16H SUPT5H SUPT6H SYF2 SYMPK TAF10 TAF1B TAF6 TANGO6 TARDBP TARS1 TBC1D3F TBCD TCEAL7 TCP1 TERF1 TEX10 TFIP11 TFRC TGS1 THAP1 THAP5 THOC1 THOC2 THOC3 THOC5 THOC7 TICRR TIMELESS TIMM13 TIMM44 TIPIN TMA16 TMA7 TMEM183A TMEM230 TNPO3 TOMM22 TOMM40 TONSL TOP2A TOPBP1 TP53RK TPM3 TPR TPX2 TRAPPC1 TRAPPC3 TRAPPC8 TRIAP1 TRMT112 TRNT1 TROAP TRPM7 TRRAP TSG101 TSR2 TTC1 TTC27 TTF1 TTK TUBA1B TUBA1C TUBB4B TUBG1 TUBG2 TUBGCP2 TUBGCP3 TUBGCP4 TUBGCP5 TUBGCP6 TUT1 TXNL4A TXNL4B U2AF1 U2AF2 U2SURP UBA1 UBA2 UBA52 UBAP1 UBB UBE2I UBE2L3 UBE2V1 UBL5 UBTF UFD1 UGT1A5 UPF1 UPF2 URB1 URB2 URI1 USP1 USP17L5 USP36 USP37 USP39 USPL1 UTP11 UTP14A UTP15 UTP18 UTP20 UTP25 UTP4 UTP6 UXT VARS1 VCP VDAC1 VIRMA VMA22 VPS25 VPS28 WARS1 WBP11 WDHD1 WDR12 WDR18 WDR24 WDR25 WDR3 WDR33 WDR36 WDR43 WDR46 WDR48 WDR7 WDR70 WDR75 WDR77 WDR82 WEE1 WRN XAB2 XRCC5 XRCC6 XRN2 YAE1 YARS1 YBX1 YJU2 YRDC YWHAE ZBTB17 ZBTB35 ZMAT2 ZMAT5 ZNF181 ZNF335 ZNF407 ZNF501 ZNF705G ZNF830 ZNF98 ZNG1A ZNHIT2 ZPR1 ZRSR2 ZWINT
Column: Table_4.xlsx-Fitness_genes_in_KM12-genes
Caption: three cell lines were set as fitness genes in COAD ( Figure 3G and **Supplementary Table 4**)  Fitness genes in COAD  Click here for additional data file

Genes (1137): AARS1 ABCB7 ABCE1 ABCF1 ABT1 ACTL6A ACTR10 ACTR2 ADAR ADH5 AFG3L2 AHCTF1 AK6 AKIRIN2 AKR1B15 ALDOA ALG11 ALG2 ANAPC1 ANAPC10 ANAPC11 ANAPC2 ANAPC4 ANAPC5 ANKLE2 AP2M1 APH1A AQR ARCN1 ARGLU1 ARHGEF35 ARIH1 ARL2 ARMC7 ARPC3 ARPP19 ATF2 ATL2 ATP1A1 ATP2A2 ATP5MG ATP6AP2 ATP6V0C ATP6V0D1 ATP6V1A ATP6V1B2 ATP6V1D ATP6V1E1 ATP6V1F ATP6V1G1 ATP6V1H ATRIP ATXN10 AURKA AURKB BAK1 BANF1 BCAS2 BCL2L1 BCL2L2-PABPN1 BDP1 BIRC5 BMPR1A BMS1 BRD4 BRF1 BRF2 BRIX1 BUB1 BUB1B BUB3 BUD23 BUD31 BYSL C1orf54 CAB39 CACTIN CARS1 CCDC12 CCDC174 CCDC59 CCNA2 CCNH CCNK CCT2 CCT3 CCT4 CCT5 CCT6A CCT7 CCT8 CDC123 CDC16 CDC20 CDC23 CDC26 CDC27 CDC37 CDC40 CDC45 CDC5L CDC6 CDC7 CDC73 CDCA8 CDK1 CDK11A CDK12 CDK7 CDK9 CDT1 CENATAC CENPC CENPI CENPK CENPM CENPN CENPT CENPW CEP55 CFAP298 CHAF1A CHAF1B CHCHD4 CHEK1 CHERP CHMP2A CHMP6 CHMP7 CIAO3 CIAPIN1 CIT CKAP5 CKS2 CLP1 CLSPN CMPK1 CNOT3 COPA COPB1 COPB2 COPE COPG1 COPS2 COPS5 COPS6 COPS8 COPZ1 COX20 COX7B CPSF2 CPSF3 CPSF6 CRCP CRKL CRNKL1 CSE1L CSTF3 CTCF CTDP1 CTNNB1 CTNNBL1 CWC22 CYP3A43 DAD1 DAP DARS1 DBF4 DBR1 DCTN2 DCTN3 DCTN5 DCTN6 DDB1 DDOST DDX10 DDX11 DDX18 DDX20 DDX23 DDX3X DDX41 DDX46 DDX47 DDX49 DDX5 DDX54 DDX56 DDX59 DDX6 DEFB106B DEFB114 DEFB118 DEFB129 DENR DHDDS DHFR DHFR2 DHX15 DHX16 DHX37 DHX38 DHX8 DHX9 DIMT1 DMAP1 DNAAF10 DNAJC17 DNAJC8 DNM1L DNM2 DNMT1 DNTTIP2 DONSON DSN1 DTL DTYMK DUT DYNC1H1 DYNC1I2 DYNLRB1 EBNA1BP2 ECD ECT2 EEF1G EEF2 EFTUD2 EGR2 EIF1 EIF1AX EIF1AY EIF2B2 EIF2B3 EIF2B4 EIF2B5 EIF2S1 EIF2S2 EIF2S3 EIF3A EIF3B EIF3C EIF3CL EIF3D EIF3E EIF3F EIF3G EIF3I EIF4A1 EIF4A3 EIF4E EIF5 EIF5B EIF6 ELL ELOB ELOC EMC7 ENY2 EOLA1 EPRS1 ERCC2 ERCC3 ERH ERVW-1 ESF1 ESPL1 ESS2 ETF1 EXOSC2 EXOSC3 EXOSC4 EXOSC6 EXOSC7 EXOSC8 EXOSC9 FAM133B FAM25A FAM32A FAM86B1 FARSA FAU FBL FBXO5 FCF1 FDX2 FKBP1A FSAF1 FTH1 GABPA GAK GBF1 GEMIN5 GEMIN6 GEMIN7 GEMIN8 GGPS1 GGTLC2 GINS1 GINS2 GINS3 GINS4 GMNN GMPPB GMPS GNL2 GNL3 GNL3L GOSR2 GPKOW GPN1 GPN2 GPN3 GPS1 GRB2 GRPEL1 GSPT1 GSTA5 GTF2A2 GTF2B GTF2E1 GTF2E2 GTF2F1 GTF2F2 GTF2H1 GTF2H2 GTF2H2C GTF3A GTPBP4 H2AC12 H2AC14 H2AC15 H2AC16 H2AC17 H2BC11 H2BC13 H2BC15 H2BC3 H2BC5 H2BC9 H3-3B H3-4 H3C13 HAUS1 HAUS3 HAUS4 HAUS5 HAUS6 HCFC1 HDAC3 HEATR1 HGS HINFP HIRA HMGCR HMGCS1 HMGN5 HNRNPC HNRNPK HNRNPL HSP90B1 HSPA5 HSPA8 HSPA9 HSPE1 HTATSF1 HUWE1 IARS1 ICE1 IFITM3 IGBP1 IGF1R IK IMP3 IMPDH2 INCENP INO80 INTS1 INTS11 INTS15 INTS2 INTS3 INTS4 INTS5 INTS6 INTS7 INTS9 IPO13 IPO7 ISCU ISG20L2 ISY1 ISY1-RAB43 KANSL2 KANSL3 KARS1 KAT8 KCMF1 KIF11 KIF14 KIF23 KIN KLF3 KNL1 KPNB1 KRAS KRTAP21-1 KRTAP4-11 KRTAP5-10 KRTAP5-11 KRTAP5-6 KRTAP5-8 KRTAP9-4 LARS1 LAS1L LCE1A LCE1E LCE1F LCE2C LEMD2 LIMS3 LONP1 LSG1 LSM11 LSM2 LSM3 LSM4 LSM5 LSM6 LSM7 LST1 LTO1 LTV1 LUC7L2 LUC7L3 LYRM4 MAD2L1 MAD2L2 MAK16 MASTL MAT2A MAX MCM10 MCM2 MCM3 MCM3AP MCM4 MCM5 MCM6 MCM7 MCRS1 MED1 MED10 MED11 MED12 MED14 MED16 MED17 MED18 MED20 MED21 MED22 MED24 MED26 MED27 MED28 MED30 MED31 MED4 MED6 MED7 MED8 MED9 MEN1 MEPCE METTL14 METTL16 MFAP1 MIS12 MIX23 MMS22L MPHOSPH10 MPPE1 MRPL34 MRPS21 MTBP MTOR MTREX MVK MYC NAA15 NAA38 NAA50 NAMPT NAPA NARS1 NASP NAT10 NCAPG NCAPH NCAPH2 NCBP1 NCBP2 NDC80 NDE1 NDUFC2-KCTD14 NEDD1 NEDD8 NEFM NFS1 NGDN NHP2 NIFK NIP7 NKAP NLE1 NMD3 NOL10 NOL6 NOL7 NOL9 NOP16 NOP56 NOPCHAP1 NPAT NPIPA5 NPLOC4 NR3C2 NRBP1 NRDE2 NRF1 NSA2 NSF NSL1 NSMCE4A NT5C3A NUBP1 NUCLEOLIN NUDC NUDT21 NUDT4 NUF2 NUFIP1 NUP133 NUP153 NUP155 NUP160 NUP205 NUP214 NUP50 NUP58 NUP85 NUP88 NUP93 NUP98 NUS1 NUTF2 NVL ODF1 OGDH OGT OLA1 ORC1 ORC6 OTUD4 PABPN1 PAFAH1B1 PAM16 PCBP2 PCDHA8 PCID2 PCNA PCYT1A PDCD11 PDCD7 PDPK1 PDRG1 PES1 PFDN2 PFDN6 PGAM1 PGAM4 PGD PGGT1B PHAX PHB1 PHB2 PHF5A PHGR1 PICALM PIK3C3 PISD PKMYT1 PLK1 PLK4 PLRG1 PMF1 PMF1-BGLAP PMPCA PNN PNO1 PNPT1 POLA1 POLA2 POLD1 POLD2 POLD3 POLE POLE2 POLR1A POLR1B POLR1C POLR1D POLR1F POLR2A POLR2B POLR2C POLR2D POLR2E POLR2F POLR2G POLR2H POLR2I POLR2K POLR2L POLR3A POLR3B POLR3C POLR3D POLR3E POLR3F POLR3H POLR3K POMP POP4 POP5 POTEJ POTEM PPAN PPIAL4G PPIL2 PPIL4 PPP1CB PPP1R10 PPP1R11 PPP1R12A PPP1R2 PPP1R7 PPP1R8 PPP2CA PPP4C PPP4R2 PPWD1 PRAMEF6 PRC1 PRCC PRDX3 PREB PRELID1 PRELID3B PRIM1 PRMT1 PRMT5 PRPF18 PRPF19 PRPF3 PRPF31 PRPF38A PRPF38B PRPF4 PRPF40A PRPF6 PRPF8 PRR13 PSMA1 PSMA2 PSMA3 PSMA4 PSMA5 PSMA6 PSMA7 PSMB1 PSMB2 PSMB3 PSMB4 PSMB5 PSMB6 PSMB7 PSMC1 PSMC2 PSMC3 PSMC4 PSMC6 PSMD1 PSMD11 PSMD12 PSMD13 PSMD14 PSMD3 PSMD6 PSMD7 PSMD8 PSMG4 PTMA PTMS PTP4A1 PTPN11 PTPN23 PTTG1 PUF60 PWP2 RAB10 RAB14 RABGGTA RABGGTB RAC1 RACGAP1 RACK1 RAD17 RAD21 RAD51 RAE1 RAF1 RAMAC RAN RANGAP1 RBBP4 RBBP5 RBBP6 RBBP8 RBM14 RBM17 RBM19 RBM25 RBM39 RBM42 RBM8A RBMX RBMXL1 RBSN RBX1 RCL1 RFC3 RFC4 RFC5 RGPD6 RHEB RHOQ RINT1 RIOK1 RIOK2 RMP64 RNF113A RNF20 RNF4 RNGTT RNMT RNPC3 RNPS1 RPA1 RPA2 RPA3 RPAIN RPAP1 RPAP2 RPAP3 RPF1 RPF2 RPL10A RPL11 RPL12 RPL13 RPL13A RPL14 RPL15 RPL17 RPL18 RPL18A RPL19 RPL21 RPL22 RPL23 RPL23A RPL24 RPL26 RPL27 RPL27A RPL28 RPL3 RPL30 RPL31 RPL32 RPL34 RPL35 RPL35A RPL36 RPL36A RPL37A RPL38 RPL4 RPL5 RPL6 RPL7 RPL7A RPL7L1 RPL8 RPLP0 RPLP1 RPLP2 RPP38 RPS10 RPS11 RPS12 RPS13 RPS14 RPS15 RPS15A RPS16 RPS18 RPS19 RPS2 RPS20 RPS21 RPS23 RPS24 RPS25 RPS27A RPS28 RPS3 RPS4X RPS5 RPS6 RPS7 RPS8 RPS9 RPSA RRM1 RRM2 RRN3 RRP12 RRP15 RRP7A RRP9 RRS1 RSL1D1 RSL24D1 RTEL1 RTF1 RTF2 RUVBL1 RUVBL2 S100G SACM1L SAE1 SAP18 SAP30BP SART3 SASS6 SBDS SCFD1 SDAD1 SDE2 SDHC SEC13 SEC61A1 SEC61G SEH1L SENP6 SETD1A SF1 SF3A1 SF3A2 SF3A3 SF3B2 SF3B3 SF3B4 SF3B5 SF3B6 SFPQ SFSWAP SFTA2 SGO1 SIN3A SKA1 SKA2 SKA3 SKAP2 SKP1 SLC39A7 SLC4A7 SLC7A6OS SLC9B1 SLU7 SMAGP SMARCA5 SMARCB1 SMC1A SMC2 SMC3 SMC4 SMG1 SMG5 SMG6 SMNDC1 SMR3B SMS SMU1 SNAPC1 SNAPC2 SNAPC3 SNAPC4 SNF8 SNRNP200 SNRNP25 SNRNP27 SNRNP35 SNRNP70 SNRPA1 SNRPB SNRPB2 SNRPC SNRPD1 SNRPD2 SNRPD3 SNRPE SNRPF SNRPG SNU13 SNUPN SNW1 SOD1 SPC24 SPC25 SPDL1 SPOUT1 SPRR2G SRBD1 SRCAP SRP19 SRP54 SRP9 SRPRA SRRT SRSF1 SRSF11 SRSF2 SRSF3 SRSF7 SS18L2 SSRP1 SSU72 SSX2 SSX4 STIL STT3A STX18 SUPT16H SUPT4H1 SUPT5H SUPT6H SVBP SYF2 SYMPK SYVN1 TAAR1 TADA2B TAF1 TAF1A TAF2 TAF6 TAF7 TANGO6 TARDBP TARS1 TBC1D3F TBL3 TCEAL7 TCOF1 TCP1 TERF1 TEX44 TFEC TFIP11 TGS1 THOC1 THOC2 THOC3 THOC5 THOC7 TICRR TIMELESS TIMM13 TIMM9 TIPIN TLK2 TM2D3 TMA7 TMED10 TMEM183A TMEM258 TNPO3 TOE1 TOMM40 TONSL TOP1 TOP2A TOP3A TOPBP1 TPR TPT1 TPX2 TRAPPC1 TRAPPC11 TRAPPC2 TRAPPC3 TRAPPC5 TRAPPC8 TRIAP1 TRIM49D1 TRMT112 TRNT1 TRRAP TSG101 TSR1 TSR2 TTC1 TTC27 TTK TUBA1C TUBB TUBG2 TUBGCP2 TUBGCP3 TUBGCP4 TUBGCP5 TUBGCP6 TUT1 TWF1 TXN TXNL4A TXNL4B U2AF1 U2AF2 U2SURP UBA1 UBA2 UBA52 UBAP1 UBB UBE2C UBE2H UBE2I UBE2M UBE2N UBE3A UBL5 UBTF UFD1 UGT2B15 UPF1 UPF2 URI1 USP18 USP36 USP39 USP5 USP7 USPL1 UTP11 UTP15 UTP18 UTP20 UTP25 UTP4 UTP6 UXT VARS1 VCP VCX2 VCY VDAC1 VMP1 VPS25 VPS28 VPS37A WARS1 WBP11 WDHD1 WDR12 WDR3 WDR33 WDR43 WDR46 WDR5 WDR70 WDR77 WDR82 WEE1 WNK1 XAB2 XRCC4 XRCC5 XRCC6 XRN2 YAE1 YAP1 YARS1 YBX1 YEATS4 YJU2 YJU2B YKT6 YPEL5 YRDC YWHAE YY1 ZBTB11 ZBTB35 ZC3H13 ZC3H18 ZC3H8 ZCCHC9 ZCRB1 ZMAT5 ZNF207 ZNF285 ZNF335 ZNF407 ZNF486 ZNF559 ZNF69 ZNF730 ZNF830 ZNF91 ZNG1A ZNHIT2 ZNHIT6 ZWINT
Column: Table_4.xlsx-Fitness_genes_in_SW837-genes
Caption: three cell lines were set as fitness genes in COAD ( Figure 3G and **Supplementary Table 4**)  Fitness genes in COAD  Click here for additional data file

Paper: PMC6905401 (part 2 of 3)
